Paper: PMC10045484
Source: Rummagene, which extracts columns of genes from supplementary tables. Genes are given as human symbols even where the study used another organism, and not in the table's order.

Column: 12929_2023_915_MOESM1_ESM.docx-0-HSPA2
Caption: collected the clinical and transcriptomic data of CGGA (Chinese Glioma Genome Atlas, n = 65**1**)  Additional file 1: Table S1. Gene list of FRIDMAN_SENESCENCE_UP. A list of genes forming the FRIDMAN_SENESCENCE_UP signature is shown. Table S2. Gene list of EC.SENESCENCE.SIG. A list of genes forming the EC.SENESCENCE.SIG signature is shown. Table S3. Immunotherapy cohorts. A list of immunotherapy cohorts used in this study is shown. Figure S1. Cell interaction analysis using CellChat. Circle plots show the cellular interaction weights and number of interactions between high-senescent (HS-TEC), low-senescent tumor endothelial cells (LS-TEC) and other cell types in tumor microenvironment in lung cancer (A), liver cancer (B) and head and neck cancer (C). Different colors in the circle plots represent different cell types and the edge width is proportional to the indicated cell–cell interaction weights. Figure S2. Analysis of signaling pathways involved in cell–cell interactions. Heatmaps show the outgoing (left) and incoming (right) signal strength of each signaling pathway among different cell types in lung cancer (A), liver cancer (B) and head and neck cancer (C). Bubble plots show all significant ligand-receptor pairs that contribute to the signaling sending from high-senescent tumor endothelial cells (HS-TEC) to other cell types in lung cancer (A), liver cancer (B) and head and neck cancer (C). The dot color and size in the bubble plot represent the communication probability and p-values, with blue and red corresponding to the minimum and maximum values, respectively. Figure S3. EC.SENESCENCE.SIG gsva score across 33 cancer types in TCGA pan-cancer cohorts. Figure S4. Performance of the EC.SENESCENCE.SIG-dependent pan-cancer predictive model. (A-C) The upper plots show the difference of EC.SENESCENCE.SIG scores in response and resistance to checkpoint immunotherapy groups. The differences were calculated by Wilcoxon rank sum test. The lower plots show the positive enrichment of EC.SENESCENCE.SIG in patients with resistance to checkpoint immunotherapy in lung cancer (GSE135222), gastric cancer (Kim GC) and urothelial carcinoma (Mariathasan UC) respectively. NES: Normalized enrichment score in the GSEA algorithm. Figure S5. Performance of the EC.SENESCENCE.SIG-dependent pan-cancer prognostic model. Receiver operating characteristic (ROC) plots show the performance of the EC.SENESCENCE.SIG in distinguishing response and resistant to immunotherapy in six different cohorts. Area Under Curve (AUC) was calculated by ROC analysis and are displayed in the bottom right. Figure S6. Construction of a EC.SENESCENCE.SIG-related pan-cancer prognostic model (A, B) LASSO coefficient profiles of the 50 selected genes in EC.SENESCENCE.SIG. tenfold cross-validation to select tuning parameters for the LASSO model. (C) Forest plot of a multivariate Cox proportional hazards regression model in the overall survival of TCGA pan-cancer cohort. Figure S7. Performance of th [...]
Genes (7): RBL2, AOPEP, IGFBP1, HBS1L, OPTN, RAB31, CXCL14

Column: 12929_2023_915_MOESM1_ESM.docx-0-CDKN2A
Genes (7): RGL2, ALDH1A3, TSPYL5, IRF5, RAB13, CCN2, FN1

Column: 12929_2023_915_MOESM1_ESM.docx-0-SERPINE1
Genes (7): CLTB, CREG1, VIM, CITED2, MDM2, CDKN1A, RAC1

Column: 12929_2023_915_MOESM1_ESM.docx-0-CDKN2B
Genes (7): TFAP2A, STAT1, EIF2S2, IRF7, IGFBP4, SOD1, HTATIP2

Column: 12929_2023_915_MOESM1_ESM.docx-0-CYP1B1
Genes (7): IGFBP7, CDKN2D, CRYAB, IFNG, ESM1, TGFB1I1, MMP1

Column: 12929_2023_915_MOESM1_ESM.docx-0-CCND1
Genes (7): F3, SMPD1, IGFBP3, COL1A2, SPARC, IGSF3, RAB5B

Column: 12929_2023_915_MOESM1_ESM.docx-0-RRAS
Genes (7): GSN, S100A11, HPS5, IGFBP6, NME2, THBS1, TNFAIP2

Column: 12929_2023_915_MOESM1_ESM.docx-0-RHOB
Genes (6): GUK1, ISG15, RABGGTA, IFI16, TNFAIP3, SERPINB2

Column: 12929_2023_915_MOESM1_ESM.docx-0-FILIP1L
Genes (6): SMURF2, TP53, ING1, NDN, MAP2K3, TES

Column: 12929_2023_915_MOESM1_ESM.docx-0-NRG1
Genes (6): MAP1LC3B, CD44, IGFBP2, CDKN1C, PEA15, IGFBP5

Column: 12929_2023_915_MOESM1_ESM.docx-1-SLC9A3R2
Genes (10): IPO11, TNFAIP1, S100A16, LUZP1, AFAP1L1, SYNPO, RAB13, UTRN, PLEKHG1, TMEM204

Column: 12929_2023_915_MOESM1_ESM.docx-1-FERMT2
Genes (10): TCF4, PLXND1, CAPNS1, MAGI1, PHACTR2, MYCT1, STC1, MMRN2, MAST4, NES

Column: 12929_2023_915_MOESM1_ESM.docx-1-PLXNA2
Genes (9): EFNB2, LAMC1, LAMB1, DYSF, COL4A2, TGM2, CD34, NID1, COX7A1

Column: 12929_2023_915_MOESM1_ESM.docx-1-FLT1
Genes (9): FZD4, BMPR2, VWA1, CD93, RGS3, HECW2, PNP, MECOM, ITGA5

Column: 12929_2023_915_MOESM1_ESM.docx-1-CAV2
Genes (9): PPIC, DUSP6, RHOJ, UACA, NRP1, A2M, SCARF1, BCL6B, ZEB1

Column: 12929_2023_915_MOESM1_ESM.docx-1-ICAM2
Genes (9): TRIOBP, TUBB6, KDR, ECE1, CAVIN1, SLC44A2, IGFBP7, ACVRL1, CAVIN3

Column: 12929_2023_915_MOESM1_ESM.docx-1-GALNT18
Genes (9): PLEKHA1, PODXL, FSCN1, PTPRG, PLK2, CDH5, LRRC8A, LMO2, TM4SF18

Column: 12929_2023_915_MOESM1_ESM.docx-1-LAMA4
Genes (9): ESAM, IL3RA, RHOC, DLC1, NECTIN2, DLL4, EFNA1, TPM4, YES1

Column: 12929_2023_915_MOESM1_ESM.docx-1-SPARC
Genes (9): GRB10, JAG1, PRSS23, DOCK6, SERPINH1, NFIA, JCAD, BCAM, GNAI2

Column: 12929_2023_915_MOESM1_ESM.docx-1-PCDH12
Genes (9): LAMA5, EHD4, PLVAP, GJA1, MGLL, PEA15, COL4A1, INSR, CYYR1
